Source: Rummagene, which extracts columns of genes from supplementary tables. Genes are given as human symbols even where the study used another organism, and not in the table's order.

Genes (27): TSPAN15 ASB7 SEZ6L2 IL12B FBLN5 ZNF254 TMEM106B ANKRD50 XIAP ROBO2 MED15 TMEM26 NPHP4 WDR64 PRDM15 MSRB3 FGF13 NR2C2 FAM53A PYY LTA4H BCL11A BMPR1B SC5D GRM7 CABCOCO1 IGF1R
Column: 1471-2407-12-422-S1.pdf-0-Unnamed_7
Caption: As described previously [2**1**]  Additional file 1: Figure S1Imputation analysis for 8 SNPs associated with both paclitaxel IC50 in LCLs and overall survival in lung cancer patients. SNPs within 200 kb up-/downstream of those 8 SNPs were imputed. Black circle indicate SNPs observed by genotyping, while red triangle indicate imputed SNPs. The y-axis represents –log10(p-value) for the association of each SNP with paclitaxel IC50, and the x-axis represents the chromosome location of the SNPs. Table S1. Top 1415 SNPs that were associated with paclitaxel IC50 with p-values < 10-3 and top 147 SNPs that were significantly associated with paclitaxel IC50 values with p-values < 10-4. R values represent correlation coefficients for the associations. Table S2. Top 1736 SNPs that were associated with docetaxel IC50 with p-values <10-3 and top 180 SNPs were significantly associated with docetaxel IC50 values with p-values <10-4. R values represent correlation coefficients for the association. Table S3. 76 SNPs were associated with IC50s for both paclitaxel and docetaxel with p-values < 10-3. Table S4. Results of Cox regression analysis with overall survival for either SCLC or NSCLC patients. The SNPs associated with overall survival with p-value < 0.05 are highlighted  Click here for file

Genes (30): BARX2 ASB3 CMKLR2 TSPAN15 GRM7 CLCC1 PIP4K2A CXXC1 KCNJ4 TIE1 SLC24A2 FANCL CHD7 ACVR2A ZNF407 TGFBR2 RAPGEF4 RBSN NREP SC5D EFEMP1 CABCOCO1 LRMDA BCL11A VRK2 SPON1 UST SEZ6L2 ANKRD50 ELAVL2
Column: 1471-2407-12-422-S1.pdf-1-MSC

Genes (35): ACSBG1 SEZ6L2 LRRC28 SPSB4 KCNH1 FANCL ACVR2A MED15 CDH13 NTN4 OR13F1 BARX2 JAZF1 GRAMD1C HPGD THTPA PCDH7 PPARGC1A PATJ VRK2 CDIPT SHH ZNF254 TSPAN15 ATP11B ISOC1 SPACA1 SAXO6 ADGRL2 LPXN TMEM106B TAF1A CCDC167 OR5B12 OLIG3
Column: 1471-2407-12-422-S1.pdf-2-LINGO2

Genes (33): JAZF1 ATG4C LRRC28 TAF1A CMBL SORCS1 ABCA13 MDGA2 TG EFEMP1 MGAM THTPA HAPSTR1 FAM111A TMEM106B SPAG16 CLSTN2 SLC49A4 SC5D LTA ULBP3 PRUNE2 VRK2 IGF1R ZFHX3 OR5B21 CTNNA2 JPH3 STC1 SOCS2 ROBO2 AUTS2 CSMD1
Column: 1471-2407-12-422-S1.pdf-3-ELAVL2

Genes (32): CSMD1 FAM111A ASB7 NUFIP1 GPSM2 EFEMP1 TEAD1 TRHDE ANO10 CLCC1 CDH18 RAD23B AUTS2 EPHA5 EOMES AMY1C ADAMTS20 LARGE1 LIX1 MACROD2 TMEM106B FREM1 STS VRK2 ANO3 SP140 RARB ZNF407 PIP4K2A ACVR2A FANCL TBX5
Column: 1471-2407-12-422-S1.pdf-4-C7orf13

Genes (37): TBX15 TTC1 CNTN4 PIP4K2A FAM111A VRK2 PIK3C3 TPM1 ERVFRD-1 RBPMS2 ABCA13 CRYBA4 RNASE8 FANCL LTA RARB KPNA3 CNTN6 DENND1B EFEMP1 ZMYND15 GRM7 HDX HTR7 ZNF695 USP10 FXYD6 CDH4 CABCOCO1 OR5B21 CSMD1 CDCP2 UBE2V1 OSBPL3 ATG10 TACR1 TMEM26
Column: 1471-2407-12-422-S1.pdf-5-HSPB3

Genes (32): GRM7 DGLUCY LINGO1 NT5E ANKRD7 AMY1C TNFSF13B EFEMP1 LARGE1 ZHX2 CDH6 FOXN3 NRXN3 TGM1 ADAMTS1 MEX3B FANCL VCX OR5B21 CNTN6 PROX1 ZBTB16 LPXN CSMD1 ZNF407 LUZP2 CHST9 CSGALNACT1 ACVR2A SERPINA5 CEMIP STAM2
Column: 1471-2407-12-422-S1.pdf-6-JMJD2B

Genes (31): ANO10 ACOXL THTPA RNF217 SKA1 HTR2A CNTNAP4 CYP4F12 VRK2 LMNA LRFN2 EFEMP1 CALD1 ADGRL2 TG MSRB3 TLL1 EDEM1 LARGE1 CUL3 CGNL1 ZNF804A LPXN PTPN7 ALOXE3 NRXN3 MC2R NAA16 ZNF254 AMY1C HNRNPM
Column: 1471-2407-12-422-S1.pdf-7-SEC14L3

Genes (34): RSPO2 DESI1 RGS6 KPNA3 ST6GAL1 SPAM1 CNTNAP5 LTA GRM7 BANP CDH4 AHDC1 TBC1D4 NFKBIL1 LRRTM3 HNRNPM GRIN2B EFEMP1 DACH2 USP38 LPXN IL1RAPL1 LTA4H PDZD2 HOXC12 STS PMM1 SULF1 SAA2 TOPBP1 DYM TPK1 TRPC4 TMEM26
Column: 1471-2407-12-422-S1.pdf-8-CDH13

Genes (40): ANO3 RGS6 CCDC6 MVP CNTN4 SNX16 FMO2 HMG20A REG3A KCNA10 ATP2A2 IFT81 LPXN CLEC4M PTTG1 LRMDA ABCA8 ERVFRD-1 FANCL UFM1 ADGRL2 CYP4F12 PRR23E TMEM106B DAB1 RUNX2 NEBL OTUD7A RAB18 TRARG1 OTP RPS6KA2 UST SCOC SLC10A2 CNN3 GCNT1 CRYBA4 MEF2C LRP1B
Column: 1471-2407-12-422-S1.pdf-9-PRKCH

Genes (37): HTR1E OTX2 SH3BP5 ZFHX3 VGLL4 RNF217 GPRIN3 PCSK5 PIP4K2A DDX11 CYP4F12 MMP16 MAGI2 LINGO2 RGS6 MYH14 NPY MTMR3 CDYL2 IL12B VRK2 CBFA2T3 CA8 BICDL1 CPNE4 EFEMP1 AMY1C USP10 ATP8B4 CSMD1 RIMS3 EBF3 PPIC TTC7B TPP2 GSC CSGALNACT1
Column: 1471-2407-12-422-S1.pdf-10-TMEM106B

Genes (35): ANKRD50 SCN5A GPM6A CMKLR1 FRMPD4 IL1RAPL1 TAS2R38 EPHX1 GTSF1L DNAH17 SNX16 CSMD1 PLB1 ABL2 PMEPA1 PRDM15 IER3 ZMYND15 TJP2 TRIM49 CUX1 FANCL CABCOCO1 KPNA3 TRPM1 KDM4B TAF1A RARB IGF1R IGSF11 HRK MKX CPNE4 SLC34A2 PLXDC2
Column: 1471-2407-12-422-S1.pdf-11-PPM2C

Genes (35): SMAD3 PLXDC2 NCOR2 TSPAN15 CHST9 ARHGAP24 DMRT2 LAIR2 SRSF6 EPHA5 ATF7IP PTPRD NOSTRIN IGSF10 BMP5 PLPP3 MRC1 HRH4 EFEMP1 NDST3 LPXN EIF2S2 ATP2A2 ADRA1B MAGEC1 KCNJ3 C1orf198 RGS6 ATG10 TMEM106B CNTF CNTNAP4 NDRG1 PLB1 VOPP1
Column: 1471-2407-12-422-S1.pdf-12-VANGL2

Genes (35): WNT5A TTPA CSF3R SSBP2 NAA30 MSRB3 CRYBA4 KCNJ3 SERGEF HMG20A ARHGAP12 TMEM135 ICA1 EPB41L3 CDH17 TRAPPC9 CPNE4 LSP1 CYP4F12 CDH9 VASP KLF12 B3GAT1 C1QTNF7 LARS1 SAMD7 PSMC6 SP140 TOX HNRNPA3 FLVCR2 CRTAP CHD1 TSC22D2 ITLN2
Column: 1471-2407-12-422-S1.pdf-13-TNFSF13B

Genes (37): CTNNA3 HMG20A TGFBR2 DUSP6 CNTF TNFSF13B AKAP6 RALYL LBH CDH2 VANGL2 ZFHX3 HBS1L RSU1 CTNNA2 NRXN3 GRM7 IGSF11 PDGFD FZD5 HDGFL1 ZNF536 MYO10 DYNLL2 ZFYVE28 NFATC2 ACOXL LRTM1 CPNE4 ANO10 OR5AK2 SLC25A21 PRPS2 MKX EFEMP1 TMEM106B GTSF1L
Column: 1471-2407-12-422-S1.pdf-14-KPNA3

Genes (37): EFEMP1 CYLC2 CREB5 CSGALNACT1 EMP1 GPM6A SLC1A1 SORCS1 ARHGAP25 CPNE4 AMY1C USP38 ZKSCAN2 NPR3 ZCCHC14 TRARG1 MAGEC2 EEF2KMT MTPN CCDC171 CMC2 BANP HHAT SLC25A21 ACOT2 MAGEC1 PLXDC2 TAFA2 LINGO1 PREP VRK2 SCMH1 RIMS1 CDC42BPA RXRG LRP8 PES1
Column: 1471-2407-12-422-S1.pdf-15-GRIK3

Genes (37): RRAGC UROC1 PARP11 MEF2A PLPP3 SPATA17 GFRA1 GRB2 SGCZ CUL3 LYZL2 CLRN1 HBS1L NARS2 EFEMP1 NFKBIL1 CXXC1 TRAM1L1 CFAP161 TPRG1 TMEM106B RPS29 CTNNA3 ADAMTS5 ANO3 MRO ATG4C MTPN CMBL DDX10 FBXW11 PRNP SORCS1 HS3ST4 LTA TMEM135 ADAMTS20
Column: 1471-2407-12-422-S1.pdf-16-MYCL1

Genes (39): TAAR6 MAGEC2 STAMBPL1 CNTNAP5 FMNL2 CDH2 CLRN1 DRC1 LARGE1 CUBN ADGRL3 SLC7A14 TMEM106B MKX REG3A MED15 MGAM NCAM2 EFEMP1 CGNL1 ADAMTS1 SLIT3 PRMT3 IL1RAP LTA4H UTRN GRIK3 PDE4D PCDH9 HHAT CSF3R MAGI2 KCNV2 CDC14B HNRNPM RBMX HMG20A CYLC2 TNFSF13B
Column: 1471-2407-12-422-S1.pdf-17-KRT80

Genes (43): LRRC55 PDE3A ACVR2A SLC39A11 PKIB NPR3 TRPC7 SNX29 ASPH ID4 LYSMD4 PIP4K2A TMEM106B EEIG1 B3GAT1 MRC1 ACOXL SLC24A3 EFEMP1 CYP4F12 SULT1B1 PRRX1 CCNG1 MTUS2 PRKG1 GRIK3 SLCO3A1 LST1 PTPRM CEMIP TAX1BP3 WNK2 PHLDB2 MGMT SCMH1 DACH1 PLCXD2 STS EBF3 CACUL1 CHD1 FANCL CHRM2
Column: 1471-2407-12-422-S1.pdf-18-FLJ42291

Genes (41): LYZL2 C3orf38 ST6GAL1 VRK2 YTHDF3 GPR101 TRAM2 CPNE4 NKAIN3 SMAD3 CBR4 TMEM106B CNTNAP5 ANO10 CYYR1 STMN2 MAGI2 CRISPLD2 ARHGAP15 MICU3 NXPE2 LDLRAD4 LRRC28 SEL1L MED15 CHD1 CNOT3 CAVIN2 LAMB4 EMILIN3 PIAS1 MTCL1 PRKCH PRDM15 TPTE CDH13 IL12B EFEMP1 DDX11 DPH6 CACNA2D1
Column: 1471-2407-12-422-S1.pdf-19-EFHA2

Genes (36): OLIG3 FBXW11 ID4 ACO2 TMX3 PLCB4 RGS7 ISX CNDP1 TMEM135 COL5A1 GRM7 AGA VRK2 FAM174A HNRNPA3 OR5AN1 DDX10 ACOXL CDH2 CDH6 HS6ST3 TTC39B SCMH1 KCNH1 CNTN6 IRF8 TGIF2LX CREG1 ZKSCAN2 CHST9 TMEM26 CDK5RAP2 NFATC3 CYP4F12 TNFAIP3
Column: 1471-2407-12-422-S1.pdf-20-HNRPA3

Genes (36): CNTF ECHDC3 ANKRD50 BAG3 ZFP91 GRM7 IL1RAP SCMH1 LRRC28 MSC IL12B PLXNA4 BICDL1 SREBF2 UGT8 SEMA3C ZPLD1 PCDH17 ZNF8 MAGI2 UST USP14 LINGO1 SLCO4C1 ZFHX3 ZDHHC7 LRP12 NSL1 SLITRK5 SOX5 STS EFEMP1 NFKB1 C1orf53 CHRDL1 SLC49A4
Column: 1471-2407-12-422-S1.pdf-21-SF3B5

Genes (37): SMAD3 MAF PRKCH ANKRD7 GALNT18 RBFOX3 IL12B SCLY HNMT TGIF2LX MLLT3 MACROD2 ENPP1 IPO8 CMBL ROBO2 CCN5 AADACL2 ARHGAP22 PRMT6 PTTG1 TRHDE NKAIN3 PTGER3 BCOR EREG FGF1 COPS9 TCERG1L ISX AKT3 UST PRRX1 CHD1 LRRC28 MT1H CDIN1
Column: 1471-2407-12-422-S1.pdf-22-SLCO4C1

Genes (40): SLAMF6 PLXDC2 RAB35 COL4A4 CNTNAP5 CCDC6 CFAP418 IER3 SMAD3 DCLK1 ATG4C PDE3A VWC2 TTPA UST OLIG3 TGFBR3 GCNT4 DMAC1 NUP35 HLCS LRMDA PARP11 SCMH1 BARX2 CNTN4 UGT2A1 VRK2 TAS1R2 MECOM MACROD2 EMILIN2 NUF2 CPNE4 CELF2 HDX ZCCHC14 APOH PRRX1 C3orf38
Column: 1471-2407-12-422-S1.pdf-23-LOC134145

Genes (38): LPXN GSE1 MMS22L TNS3 KCNJ3 MYOCD NFKBIL1 SPIN1 NRXN3 ARSJ MGST1 SULT1C3 ADAMTS19 NSMCE2 PPP1R14C EBF3 GRM7 COPS9 THOC1 NLK ETV6 CYP4F12 MAP2 DENND1B NFKB1 SMAD3 SERPINB5 TNFAIP3 RIMKLA ABCA1 HLA-C PRKG1 RGS6 RGS7 PLB1 CNTNAP4 MN1 HAPSTR1
Column: 1471-2407-12-422-S1.pdf-24----

Genes (45): MGLL SLC10A2 AMY1C TLNRD1 PTCH1 HNMT OTOR ESR1 LARGE1 PSD3 ITGB2 PATJ AKAP6 NTPCR VPS13A XYLT1 FAM114A1 FGF7 VGLL4 TECRL HAPSTR1 STC2 BCOR TRPC4 PSMD7 LINGO2 BNC2 AKAP7 TAS2R38 CNTN4 LY86 ZC3H11D NDST3 SVIL NLN KANK2 KDM4B RALGPS2 KIN ELAC2 VRK2 PTPRM IFI44 SLITRK5 SPPL2B
Column: 1471-2407-12-422-S1.pdf-25-IGSF11

Genes (36): FGF1 ITIH2 INPP4B CPNE4 EDA CMKLR1 LRMDA BCOR CDH13 PDCD4 GNAI1 DTWD1 AJAP1 POLR3A HMG20A SETD7 RSU1 FASTKD4 TRPM1 EFEMP1 SAV1 RGS6 CYP4F12 UGGT2 LARGE1 TMEM45B ACOXL ACSBG1 MDGA2 PPIA TAF1A CXCL14 FRMPD4 ELAVL4 FANCL LHPP
Column: 1471-2407-12-422-S1.pdf-26-MANEA

Genes (41): OR5B21 MAP2 IL12B CEMIP2 DESI1 CPNE4 SORCS1 CEP19 HAO2 LRRC3B RYR2 TAF1A ZNF239 LUZP2 FREM1 MEX3B CMIP TIAM1 DGKB TSPAN9 CDH18 ZNF536 CCL25 LHPP GABRB2 BCHE NSMCE2 EQTN AKAP6 FANCL NLGN1 VRK2 CTPS1 GREM2 LCA5 CYP4F12 MVB12B LYPLAL1 TMEM106B STMN2 ZDHHC7
Column: 1471-2407-12-422-S1.pdf-27-TUSC1

Genes (36): SNAI2 CHRM2 SLC25A21 AP2A2 ZNF536 CHD9 PKIB UBL3 PLCB1 PLPP3 LMO3 KLF12 UST TAF1A ITGBL1 KIF13B PDE11A CNTN5 GFRA1 CACUL1 CPVL EPC1 CAMK1D RBFOX1 EPHA5 PRKG1 EFEMP1 TNFAIP3 MTCL1 RELN MTMR3 MICU3 CADPS PLXDC2 IGSF11 RGS6
Column: 1471-2407-12-422-S1.pdf-28-PAPPA2

Genes (21): CTIF DMRT2 TTLL7 ZNF670 SLC13A1 SLC6A6 HRH4 COL1A1 DKK3 RYR2 CACNB2 TRIM49 GHR RAB17 OSCAR POU3F3 ZNF254 CUX1 PDZD2 CACNA2D1 KIF16B
Column: 1471-2407-12-422-S1.pdf-29-Unnamed_7

Genes (30): KHDRBS2 ZNF254 POU3F3 LRP1B ERLEC1 IGF1R VPS13A CACNA2D1 HEMK2 SLC6A6 TSHZ2 CADPS FOXL1 UBASH3B TTC7A AADAT ZNF670 H3-3A ANGPT4 CACNB2 TOM1 PLPP3 DTNB CDH9 GHR IFNA2 B3GALT5 IFTAP ADARB2 GOT1
Column: 1471-2407-12-422-S1.pdf-30-IFNA13

Genes (28): ZNF608 SLC13A1 GALNT18 RYR2 LRPPRC NDUFA3 CDH6 HEMK2 GABRB3 ZNF254 CADM2 KCNA4 SORL1 ERG LRP1B KLHL1 HRH4 SLITRK5 PACRG TRAM1L1 SNTG2 IGF1R ADARB2 MEF2C PPFIBP2 CACNB2 ZNF670 PRKN
Column: 1471-2407-12-422-S1.pdf-31-C21orf127

Genes (38): LRP1B CREG1 SETBP1 CACNA2D3 DSCAM CETN3 RAB22A CHCHD3 ATP2B2 RNF43 RBPMS2 AIMP2 TSHZ2 PLCL2 PLPP3 PLB1 CACNB2 AGA AADAT GUCY1A2 ADGRL2 GABRB3 MEIS2 ACTL7B SLC9A9 MDGA2 MYO16 ASTN2 AHCTF1 SLC38A4 RGR DNAH11 PACRG DOK5 SLC13A1 GHR SERINC5 LRBA
Column: 1471-2407-12-422-S1.pdf-32-AHCTF1

Genes (34): OXCT1 AADAT RYR2 LNX1 PREX2 FAM135A CHRM3 FZD5 AFDN AHCTF1 CCSER2 ASB9 NFIA TSHZ2 CALN1 PCDH20 ZNF254 COL25A1 SLC13A1 WWC1 DSCAM CAMKMT FAM174A DTNBP1 OPTC GAN LRP1B PRKN TOM1 SYNE3 CHORDC1 IQGAP2 PCDH18 SLC14A2
Column: 1471-2407-12-422-S1.pdf-33-N6AMT1

Genes (29): MAP3K7CL AADAT ENPP1 ZNF254 CACNA2D1 DUSP4 BASP1 ABLIM1 PLPP3 GTSF1L NDUFA3 NKX2-3 GRIN2A ASIC2 DOCK2 XIRP1 CPEB2 LRP1B DOCK10 PRDM15 RYR2 ATP2B2 PLK2 TRIM5 LRBA HEMK2 DEFB1 CTNND2 ISX
Column: 1471-2407-12-422-S1.pdf-34-RAB17

Genes (36): SLC25A21 LRRC4C RYR2 GHR KCNA4 C8orf48 PIK3C3 CMKLR1 TUBG1 SNTG2 MFAP2 METTL15 TECTA ABLIM1 PCDH7 SFMBT2 EYS SGO1 PRMT3 MCTP1 MMP14 GABRB3 ISX PRDX6 TMEM106B UPK1B TRHDE CFAP52 SYNE3 EIPR1 OTOR SOX6 NCK2 SEZ6L2 UBE2G1 TNFSF4
Column: 1471-2407-12-422-S1.pdf-35-IGF1R

Genes (35): TMEM106B SLC13A1 CACNA2D1 IGF1R TTLL7 ERBB4 CDCA7 CALHM5 HUNK BCOR C10orf71 HMGXB4 TBXAS1 ABCA13 DRD2 MON1B ZBTB10 SCN5A HDAC9 TSHZ2 SLC4A3 MIF LRP1B AGBL4 KIF13B TFPT LMNB2 PACRG TRAM1L1 KHDRBS2 CTNNA2 LRRC4C PRDM15 RGS18 LRBA
Column: 1471-2407-12-422-S1.pdf-36-CBLN3

Genes (34): PLPP3 JARID2 SLC38A4 PALLD PCDH18 STON1 CACNB2 PLCB1 CNTNAP4 HEMK2 IQCF1 MTRR COL25A1 FAM174A MPPED1 DOK5 TRIB2 ZFP90 PIK3C3 PRPF31 ABCA13 MTPAP CACNA2D1 PACRG LRBA CACNA2D3 SLC4A3 TOM1 SCML4 ZNF254 MAP3K7CL SOX11 HMGXB4 SLC2A13
Column: 1471-2407-12-422-S1.pdf-37-CACNA2D1

Genes (32): CACNA1S CACNA2D1 GRM7 FAM174A TLX1 CTNNA2 RAB32 HMGXB4 SLITRK2 KDM4B CLCN3 ADGRA1 AADAT DSC3 SOX14 SLC26A3 DZANK1 FGF1 HEMK2 LRBA MCTP1 BACH2 TGFBR3 FOXI1 NREP DDX53 POU5F1B SLITRK5 LRRC7 ABAT TRDN TCF4
Column: 1471-2407-12-422-S1.pdf-38-LRBA

Genes (39): DRD2 LCN10 NLGN1 CACNB2 TGFBR3 ZNF254 PRKG1 ARFIP1 GMFG SMYD3 RFTN1 TMEM106B TMEM132D ECHDC3 CHN2 FAM174A TLX1 SI SLC13A1 ANGPT4 TPCN2 TOM1 CALHM4 COL25A1 ITSN1 DTWD2 IGF1R SLC14A2 HEMK2 HMGXB4 ERI1 ADGRL3 ISX ZDHHC7 RPS9 FAM91A1 CACNA2D3 KCTD16 TNFRSF19
Column: 1471-2407-12-422-S1.pdf-39-TLE4

Genes (39): FAM174A CDC5L MIS18A HRH4 FAM110A CLNK SLC25A21 KCNIP4 ETV6 SMYD3 OXCT1 ADARB2 SMAD3 HEMK2 ASIC2 CTNND2 ADGRL3 IGSF21 DRD2 PACRG TXNDC8 LRP1B SLITRK2 AGA ADAMTS17 RORA DENND1B ADCYAP1 DUSP4 HMGXB4 KLF2 RSL24D1 ZNF254 CTNNA2 SLC13A1 DEFB1 GLDC DSC3 LSAMP
Column: 1471-2407-12-422-S1.pdf-40----

Genes (34): RGMA GABRB3 PRDX4 TAS2R7 TBX3 DEPDC1 PPIC NXPH1 ZNF669 GUCY1A1 ID4 TMX3 AIMP2 HSD11B1 CD109 RAB32 MAP3K20 FOXI1 DCC GALNT18 SLC13A1 POU3F3 SIGLEC15 KCTD16 MTNR1A TTC7A AGA TGFBR3 DSC3 RUNX1T1 EPOR SPATA13 HMGXB4 TNIP3
Column: 1471-2407-12-422-S1.pdf-41-CETN3

Genes (36): IMMP2L TRNT1 DTNBP1 RNF43 KIF16B ADGRD1 RFWD3 SLC9C2 PRRX2 FHIT HEMK2 ZEB2 MGST3 SLITRK2 FZD3 AFDN TMEM106B KCNH1 SMAD3 TSHZ2 TIMP2 CD44 GALNT18 CSMD1 POU3F3 OXCT1 RFTN1 ISX ONECUT1 TLX1 C1QTNF8 DACH1 DOK5 LRPPRC ARRDC4 TXN
Column: 1471-2407-12-422-S1.pdf-42-ABCA13

Genes (36): MTNR1B GRM7 NKX3-1 PLB1 ARL6 STK10 PFKP MGMT GOT1 CTIF FOXK2 MAP3K20 DCN FUT4 LRP1B SLC25A21 DENND1B IGF1R SEL1L CACNA1S GNA14 PPFIBP1 RUNX2 LRBA EBF3 ZNF254 CHCHD3 ACO1 DNAJC27 KDM3A UBLCP1 FGF1 PSMD7 RBFOX1 DLGAP1 LAMC3
Column: 1471-2407-12-422-S1.pdf-43----

Genes (37): LSAMP ADH7 CHRNA7 SLC6A17 DUXA DNAJB5 HMGXB4 MFAP2 FAM174A TSHZ2 CACNA2D1 CNTN4 CPNE2 SLITRK2 LRTM1 DCLK2 FGFR2 CDH9 ZNF254 GMDS RYR3 NT5E PROX1 AGA CHCHD3 PPFIBP1 TARBP1 CTNNA2 ZC3H13 CTIF PDZD2 GTSF1L DOK5 MAP3K20 JPH3 LRBA VRK1
Column: 1471-2407-12-422-S1.pdf-44----

Genes (33): AHCTF1 C6orf89 UNC5C PREX2 GRM7 CACNA2D1 PRDX4 TARBP1 VRK1 PALLD NRXN3 SYT17 ZBTB7C IGSF11 NELL1 LRRC20 RFWD3 CAVIN2 RGR LRPPRC TSC22D2 SLC15A4 RSL24D1 TLE4 SLITRK2 PLB1 ZNF254 KCNK16 PIK3CG EXOC1 ZNF471 NDE1 CFAP52
Column: 1471-2407-12-422-S1.pdf-45-C1orf21

Genes (35): WWC1 NOCT SOX9 AAK1 DLD AHDC1 CAMKK1 KHDRBS2 SNX16 TSHZ1 ATP11B MBL2 SRRM4 SELENOO HEMK2 MKI67 ANKRD44 SC5D CCDC167 PRKRIP1 CHCHD3 ABCA13 ATE1 SURF4 NKX3-1 GALNT17 SGCD AADAT SLC25A31 LZTS1 GCSAM ZNF670 TXNDC2 MTMR4 FOXI1
Column: 1471-2407-12-422-S1.pdf-46-TMEM106B

Genes (39): NKX2-3 ABCA13 ATP8A2 KIF16B GALNT18 FSTL5 TECRL IL6R CNTNAP4 CHCHD3 NDE1 FOXI1 IQGAP2 NPHP4 STK17A CYYR1 SYT1 ALS2CL DNAJB5 HMGXB4 MTNR1A DACH1 TXLNB CAMTA1 MKI67 PPP1R3B TMEM106B GABRB3 FBXW12 ADGRL2 SELENOO NXPH1 SC5D TTC7A ASPH LMX1B LINGO2 STXBP6 DMD
Column: 1471-2407-12-422-S1.pdf-47-DNAJB14

Genes (29): SLC14A2 POU3F3 METTL15 SLITRK2 AMPD3 MDGA2 RORA IL1RAPL2 OXCT1 ZNF804A GRIN2B FBXW11 MBNL3 SEC14L3 CDH18 ZNF254 RYR2 C8orf48 CD163L1 CACNA2D1 CFAP52 TRIM22 MSX1 C1orf21 CAB39 RPS9 CENPN FGF1 COL18A1
Column: 1471-2407-12-422-S1.pdf-48-CPEB4

Genes (35): ST6GALNAC4 CDH10 MGAT5 TTC1 VLDLR DSC3 PCCA NECTIN1 HDAC9 RIPK2 MYO1B TM4SF1 LAT MCPH1 TRIM36 SRGAP3 SETBP1 ZNF254 RASGEF1B TRIB2 CREB5 PIK3C3 TECTA PPP1R3B RALGDS CNOT1 PTPRD CALHM4 NKX3-1 GRIA3 VGLL4 POU4F1 STK32C GPR68 PIEZO2
Column: 1471-2407-12-422-S1.pdf-49-FNDC1

Genes (34): TRIM22 NDUFA3 CADM2 LRMDA LRBA PLCB1 OR4D2 PLB1 CNTN5 PCNT RYR2 SEC14L3 PDZRN3 ARL4A SURF4 RAB32 KIF16B SLC22A16 RBFOX1 CACNA2D1 DSC3 TTC29 SOX9 CHCHD3 ISX MYO1F GALNT17 POPDC2 CMA1 GOLT1B ADGRL2 OXCT1 SI DMRT2
Column: 1471-2407-12-422-S1.pdf-50----

Genes (35): NTN1 HEMK2 ASIC2 COL27A1 NAALADL2 PDE2A TTC7A CDH4 TCERG1L BASP1 COL5A1 CACNA2D1 ZNF254 SLC13A1 PARK7 ITGA6 ARID1B TEX14 FOXL1 NR4A3 YIPF4 SCIN EXOSC9 CORO2B TTLL7 MDGA2 CREG1 EBF1 BCL3 LMNB2 PEX5 GRK5 LRBA TMEM106B LRPPRC
Column: 1471-2407-12-422-S1.pdf-51-COX10

Genes (32): SC5D C1orf53 GCNT4 CNOT1 PREX2 HMGXB4 ACSL3 KCTD16 RAG2 MYT1L AUTS2 GRID2 SLC6A17 SLIT2 MALT1 LAMB1 PAK5 SI PRDM15 ZFP1 FAT4 FOXO1 DMRTA1 GALNT5 IGFBP2 NPAP1 PFDN4 CPEB4 PCCA PPM1E CLDN18 HYAL4
Column: 1471-2407-12-422-S1.pdf-52-C1orf198

Genes (31): QTGAL DPH6 LRBA AGBL1 MIF ZNF2 PRDX6 PRMT7 SH3GL3 PCDH18 SLITRK2 ATP11B AHCTF1 LRPPRC IFNA8 PDE4D TEX14 MMP11 HPCAL1 RASGRF2 CTRB2 SMARCB1 SOX6 CADM2 HMGXB4 IL6 CDH4 TAFA2 PRRX2 PHACTR1 DPH3
Column: 1471-2407-12-422-S1.pdf-53-POU3F3

Genes (36): ERRFI1 INTU TMEM106B KRT37 GCNT4 CRB1 ZNF608 CPEB4 DICER1 SLC14A2 PKP1 CDH6 TTC7A TRDN LAMB1 CD80 FGF1 CSMD1 CNTNAP5 RNF150 RPS24 RXRA ASIC2 KCNA4 MAP3K7CL ETV6 GOT2 DSEL CDH4 GRIA4 IFI44 GPR68 CORO2B WWC1 HDX BCAS3
Column: 1471-2407-12-422-S1.pdf-54-WSCD1

Genes (37): AP2A2 UVRAG KCTD16 SGCZ MAFK AIPL1 OSBPL3 ZNF254 VRK1 AK5 AGAP1 ANO2 DPYD ABLIM1 TANC1 FAM110B DNAJB9 LRRTM1 DPYS GYS2 ZFP42 VRK3 LRRC4C UBE2E2 SGCD SLC2A12 SEMA6D HMGXB4 KHDRBS2 RGS17 KCNT2 TIMMDC1 CTBP2 SETBP1 CPNE4 CDH2 SMAD2
Column: 1471-2407-12-422-S1.pdf-55-C6orf84

Genes (36): HPCAL1 CALHM4 ZNF254 TSHZ2 MRPS14 DAPP1 NKX2-3 HEMK2 RELN SOBP PLA2G4A ERBB4 ETS1 C1orf198 VRK1 AKAP1 DOCK10 HSPA4L COQ2 TAF13 PXDNL RSPH4A NDE1 FAM174A STON1 FOXG1 CA12 TNKS DLG1 RECQL RYR3 OR5B21 MEIS2 FBXO33 LRBA DTNBP1
Column: 1471-2407-12-422-S1.pdf-56-GCET2

Genes (41): CADM2 AFF3 LRBA GRB2 DSC3 CRIM1 DLD BCAS3 IL1RAPL1 ADARB2 DNAJC18 TSLIG3A MYT1L TIAM2 RSL24D1 SOX9 DAB1 LRP2 DPYS EBF3 AGAP1 HLA-DPA1 KIF16B TNFRSF19 BPIFA3 POU3F3 CLN8 TARBP1 TTC39B HNRNPM XRCC2 LMO1 LRRC3B SLC26A7 SRRM4 SPAM1 SMARCD3 FAM110B NRIP1 PANX2 PHACTR1
Column: 1471-2407-12-422-S1.pdf-57----

Genes (35): EIF2AK1 LRRK2 FAM3C HYAL4 CFAP52 LMBR1 PIK3C3 KCNQ1 NAA30 HNRNPA3 PRDX6 MCTP1 SLITRK2 MYT1L IFTAP GLIS3 SLC2A13 LRBA CHCHD3 DYNLL2 NRXN1 NUMB ATP13A2 DRD2 TMEM132D LRPPRC GCNT4 DCLK2 IL1RAPL1 AMPD3 DCC OXCT1 CCDC68 TRIM49 FBXO33
Column: 1471-2407-12-422-S1.pdf-58-1-Mar

Genes (31): LAMB1 ASIC2 EFCAB11 IRAK1BP1 NRG1 IL6R CORO2B FOXL1 LRPPRC SDR39U1 RSL24D1 NEK1 PPDPFL SLC6A7 SLITRK2 MACROD2 FOXI1 TNFSF13B MC3R PADI4 ERBB4 AADAT GALNT17 EDEM1 TKTL1 HNRNPH2 GALNT5 DTNA FSCB DSEL RAB32
Column: 1471-2407-12-422-S1.pdf-59-LRBA

Genes (35): MOXD1 NR2F2 RNF43 SV2B ANK2 ERG AADAT TTLL7 ASIC2 NR4A3 PAK5 MAP3K9 INTS9 ZNF2 THUMPD3 GPR149 TRIM49 CRB1 SLC24A3 EDNRB MYLIP EFEMP1 DLD FAT4 IL7R CHRFAM7A ENAM EYS EMILIN2 IGF1R DSEL LRRC4C KHDRBS2 MME CETN3
Column: 1471-2407-12-422-S1.pdf-60-CACNG2

Genes (37): HMGXB4 SMARCA2 IL1RAPL1 SLC30A8 GALNT5 RYR2 UNC5D LRBA SMARCB1 ABLIM2 OLFML2B PFDN4 CDX1 PTTG1 CRB1 SPAM1 FBP2 ERBB4 PCDH18 LRRTM1 OXCT1 DAPP1 PCDH7 MAF TCF7L1 ZNF254 LONRF2 BOK PMS2 ZNF514 SEC14L3 TAFA5 XIAP ZNF385B CTNNA2 WWC1 SAA2
Column: 1471-2407-12-422-S1.pdf-61-ANGPT4

Genes (40): KCNE4 HEMK2 ACVR2A RSBN1L ASIC2 GMDS SLC37A1 RFTN1 AFF3 GTSF1L CACNA2D1 TFPI SBF1 GPAT4 FGF14 DUXA GRM7 LONRF2 DGLUCY B3GAT1 PIK3C3 DENND3 OSTM1 CD44 BCAS3 MPPED2 LRPPRC PLXNA2 CHERP CHDH PKP1 MRC1 LIN28B C9orf72 RBBP5 F9 CDH4 DOK5 IRX3 ZMAT4
Column: 1471-2407-12-422-S1.pdf-62-ELAVL2

Genes (38): ZNF514 AMY1C GRM7 DAPP1 DTWD2 ELAVL2 ANK1 SV2C TMEM63C GRID2 HMGXB4 ZNF2 FBXO4 DNAJA4 KCNN2 GALNT18 EYA1 GPR68 ZFP36L2 CEP128 NAV2 FAM3B PRDX4 AMPH SGK1 MAP3K20 EFHB TMEM182 PPM1E MEOX2 DSEL MAGI2 IGSF11 VWF AIPL1 PRDM15 PTTG1 IFNW1
Column: 1471-2407-12-422-S1.pdf-63-ERRFI1

Genes (39): LRBA INTU SMAD3 AIPL1 ZNF2 PLCXD3 CETN3 DDX53 HRH4 NARS2 NFASC DNHD1 TEX14 CHCHD3 RPRD1A COX17 SCIN FAT4 KCNE4 LUZP2 PCCA OSBPL1A TMEM106B FLRT2 CDH9 GCFC2 EXOC1 ANKRD44 SNTG2 GLI2 HEMK2 OLIG3 PRMT3 TRIO LRRC4C RGMA ABCA13 DMRTA1 SMAD2
Column: 1471-2407-12-422-S1.pdf-64-ACCN1

Genes (34): GRID2 VWC2 CFAP61 FOXL1 KLF2 NRXN1 SLC6A17 VXN DGKB PAG1 SVIL LRBA NRIP1 GRID1 IQGAP2 CHN2 RGS18 PRMT7 UBR1 SLC13A1 SC5D LUM FSTL5 KERA PPM1E DRD2 ABCA13 GUCY1A1 DCN TRHDE PDZD2 PROM2 C1orf198 CCN2
Column: 1471-2407-12-422-S1.pdf-65-KHDRBS2

Genes (30): POU3F3 HLA-C KHDRBS2 ISL1 GALNT5 OR52K2 PLXNA2 NME6 SLITRK6 PNPLA1 DNAJB9 CPA6 PKP1 SLC25A18 PRDX4 IGSF11 RBM43 CDKN2A EPB41L2 LMBR1 WNT5A SMAD2 CDH9 REEP3 BMP4 CTRB1 THRB DMD PCDH10 SLC24A3
Column: 1471-2407-12-422-S1.pdf-66-RAB3C

Genes (30): IGF1R PRDM15 DENND1B ABCA13 HNRNPM OR5B21 RBPMS2 SCN5A TRIM49 WNT5A ZNF254 IL1RAPL1 GRM7 RUNX2 CSMD1 HRH4 SC5D XIAP TRHDE NAA30 NPHP4 PDZD2 AHDC1 CUX1 KDM4B CDH4 TMEM106B CCDC167 TTC1 SEZ6L2
Column: 1471-2407-12-422-S1.pdf-67-Unnamed_11

Genes (18): OTOR PLPP3 TMX3 EBF3 KIF13B ENPP1 SMAD3 VPS13A ECHDC3 TRAM1L1 FZD5 PRDM15 NLGN1 PSMD7 FBXW11 SLC25A21 DYNLL2 C1orf53
Column: 1471-2407-12-422-S1.pdf-68-LRTM1

Genes (46): SLC24A2 TRHDE SLC25A21 CSMD1 EFEMP1 PRDM15 TSPAN15 FANCL CUX1 DYNLL2 ACSBG1 TIE1 ADGRL2 FGF13 LRTM1 VRK2 MSRB3 ASB7 MGAM BARX2 SHH TAF1A KDM4B TMEM106B TMX3 RAPGEF4 SPON1 ZNF407 IL12B FBXW11 OR13F1 CMKLR2 KCNJ4 NTN4 PIP4K2A AHDC1 OTOR ZNF254 ASB3 CDH13 CCDC167 SMAD3 SAXO6 IGF1R C1orf53 LRMDA
Column: 1471-2407-12-422-S1.pdf-69-Unnamed_9

Genes (49): SC5D PPARGC1A FBLN5 SEZ6L2 TGFBR2 ATP11B ENPP1 CHD7 OR5B21 ISOC1 JAZF1 UST TMEM106B RBSN TRIM49 JPH3 OR5B12 KIF13B BCL11A ELAVL2 PDZD2 ROBO2 MED15 PLPP3 TTC1 MSC CDH4 LPXN IGF1R OLIG3 EFEMP1 ACVR2A CLCC1 ANKRD50 KCNH1 IL1RAPL1 BARX2 NR2C2 WNT5A NPHP4 PATJ CABCOCO1 TMEM26 ZNF254 FZD5 ABCA13 WDR64 GRAMD1C CSMD1
Column: 1471-2407-12-422-S1.pdf-70-HNT

Genes (8): NAA30 CXXC1 EFEMP1 TSPAN15 NLGN1 GRM7 PCDH7 TRAM1L1
Column: 1471-2407-12-422-S1.pdf-71----

Genes (11): CCT5 CMBL RBM33 EXO1 PIP4K2A ZNF254 CHML KMO TMX3 OPN3 ATP11B
Column: 1471-2407-12-422.pdf-6-Unnamed_3; 1471-2407-12-422.nxml--Unnamed_4
Caption: to determine if changing gene expression could influence paclitaxel-induced cytotoxicity. As shown in Figure **3**  siRNA screening of 11 candidate genes by MTS assayGene symbolCHMLEXO1KMOOPN3ATP11BCCT5CMBLRBM33PIP4K2ATMX3ZNF254

Genes (10): DYNLL2 SHH ACSBG1 ATP11B TMX3 WDR64 ATPSCKMT ZNF254 PIP4K2A ASB3
Column: 1471-2407-12-422.nxml--Unnamed_13

Paper: PMC3573965
